Gene lists read by software from the paper's tables and supplementary files (Rummagene). Names were converted to human gene symbols, whatever the organism studied; row order is not kept.

Genes (15): RPS27, RPS16, RPS15, RPS25, RPS18, RPS24, RPS28, RPS17, FAU, RPS20, RPS23, RPS21, RPS19, RPS29, RPS26
Column: pr4c00751_si_002.xlsx-SupT10-Unnamed_1

Paper: PMC11705212
